Paper: PMC9515943
Gene lists read by software from the paper's tables and supplementary files (Rummagene). Names were converted to human gene symbols, whatever the organism studied; row order is not kept.

Column: Table_1.docx-0-GENE; Table_1.docx-9-GENE; Table_1.docx-11-GENE
Caption: HLA DRB1*15:01 allelic variant, and SNPs related to MS susceptibility selected from GWAS ( **Supplementary Table 1**)  Click here for additional data file
Genes (36): MYB ZFP36L1 THEMIS MMEL1 IL12A MERTK MALT1 SP140 IRF8 ARL6IP4 EOMES HHEX IL22RA2 CYP27B1 MAPK1 KIF21B GALC IL2RA CLEC16A TAGAP MPV17L2 MYC CYP24A1 CD37 BATF ZMIZ1 SCO2 BACH2 CD80 PLEK IL7 CD86 PTGER4 IL12B EVI5 TYK2
